Paper: PMC11495985
Source: Rummagene, which extracts columns of genes from supplementary tables. Genes are given as human symbols even where the study used another organism, and not in the table's order.

Column: ZhongNanDaXueXueBaoYiXueBan-49-7-1143.nxml-表1-剪接事件类型
Genes (5): INSR, RBM6, STS, CLK1, SRSF2
